Source: Rummagene, which extracts columns of genes from supplementary tables. Genes are given as human symbols even where the study used another organism, and not in the table's order.

Genes (5): PLOD1 PRL TBXT BRD2 OCA2
Column: fendo-16-1714445.nxml-Table_3-Variables; fendo-16-1714445.nxml-Table_5-Variables

Paper: PMC12665557
